Paper: PMC8612247
Source: Rummagene, which extracts columns of genes from supplementary tables. Genes are given as human symbols even where the study used another organism, and not in the table's order.

Column: v1.xml-Table_I-Hits_in_this_study
Genes (11): EEF1A2, CDK4, BAX, KMT2B, TRIM67, PRPF38B, COG6, OBSL1, PLEKHH2, ESF1, RBMY1J

Column: v1.xml-Table_I-Interactions_in_BioGRID_Published_Literature
Genes (5): OBSL1, PLEKHG2, SMARCC2, SPTBN5, TRIM67

Column: v1.xml-Table_I-Unnamed_3
Genes (9): NDUFAB1, TRIM67, ANKRD12, RBMX, SPTBN4, FN1, RGS14, KDM3A, PLEKHH2

Column: v1.xml-Table_I-Unnamed_4
Genes (7): FN1, TRIM14, CDK1, SEPTIN9, OBSL1, HSPA5, NDUFV2

Column: v1.xml-Table_I-Unnamed_5
Genes (8): ESF1, ANKRD12, DHX36, CDK5, BAX, TRIM55, SMARCA5, SEPTIN7

Column: v1.xml-Table_I-Unnamed_6
Genes (8): FN1, RGS3, SMARCA5, EEF1A1, HSPA5, RBM39, PLEKHF2, COG4

Column: v1.xml-Table_I-Unnamed_7
Genes (6): SPTBN1, CDK14, SEPTIN8, KMT2B, SMARCC2, RGS3
